Gene lists read by software from the paper's tables and supplementary files (Rummagene). Names were converted to human gene symbols, whatever the organism studied; row order is not kept.

Genes (5): FAP, MYL9, PXN, SRC, YAP1
Column: 13046_2020_1542_MOESM5_ESM.docx-0-Unnamed_0
Caption: paxillin were purchased from Applied Biosystems. The primer sequences are shown in Supplementary Table **2**  Additional file 5

Paper: PMC7027236
